Paper: PMC10916575 (part 2 of 2)
Source: Rummagene, which extracts columns of genes from supplementary tables. Genes are given as human symbols even where the study used another organism, and not in the table's order.

Column: ADVS-11-2306268-s001.xlsx-MYOGENESIS-V2
Genes (199): ABLIM1, ACHE, ACSL1, ACTA1, ACTC1, ACTN2, ACTN3, ADAM12, ADCY9, AEBP1, AGL, AGRN, AK1, AKT2, ANKRD2, APLNR, APOD, APP, ATP2A1, ATP6AP1, BAG1, BDKRB2, BHLHE40, BIN1, CACNA1H, CACNG1, CAMK2B, CASQ1, CASQ2, CAV3, CD36, CDH13, CDKN1A, CFD, CHRNA1, CHRNB1, CHRNG, CKB, CKM, CKMT2, CLU, CNN3, COL15A1, COL1A1, COL3A1, COL4A2, COL6A2, COL6A3, COX6A2, COX7A1, CRAT, CRYAB, CSRP3, CTF1, DAPK2, DENND2B, DES, DMD, DMPK, DTNA, EFS, EIF4A2, ENO3, EPHB3, ERBB3, FABP3, FDPS, FGF2, FHL1, FKBP1B, FLII, FOXO4, FST, FXYD1, GAA, GABARAPL2, GADD45B, GJA5, GNAO1, GPX3, GSN, HBEGF, HDAC5, HRC, HSPB2, HSPB8, IFRD1, IGF1, IGFBP3, IGFBP7, ITGA7, ITGB1, ITGB4, ITGB5, KCNH1, KCNH2, KIFC3, KLF5, LAMA2, LARGE1, LDB3, LPIN1, LSP1, MAPK12, MAPRE3, MB, MEF2A, MEF2C, MEF2D, MRAS, MYBPC3, MYBPH, MYF6, MYH1, MYH11, MYH2, MYH3, MYH4, MYH7, MYH8, MYH9, MYL1, MYL2, MYL3, MYL4, MYL6B, MYL7, MYLK, MYO1C, MYOG, MYOM1, MYOM2, MYOZ1, NAV2, NCAM1, NOS1, NOTCH1, NQO1, OCEL1, PC, PDE4DIP, PDLIM7, PFKM, PGAM2, PICK1, PKIA, PLXNB2, PPFIA4, PPP1R3C, PRNP, PSEN2, PTGIS, PTP4A3, PVALB, PYGM, RB1, REEP1, RIT1, RYR1, SCD, SCHIP1, SGCA, SGCD, SGCG, SH2B1, SH3BGR, SIRT2, SLC6A8, SLN, SMTN, SOD3, SORBS1, SORBS3, SPARC, SPDEF, SPEG, SPHK1, SPTAN1, SSPN, STC2, SVIL, SYNGR2, TAGLN, TCAP, TEAD4, TGFB1, TNNC1, TNNC2, TNNI1, TNNI2, TNNT1, TNNT2, TNNT3, TPD52L1, TPM2, TPM3, TSC2, VIPR1, WWTR1

Column: ADVS-11-2306268-s001.xlsx-OXIDATIVE_PHOSPHORYLATION-V2
Genes (200): ABCB7, ACAA1, ACAA2, ACADM, ACADSB, ACADVL, ACAT1, ACO2, AFG3L2, AIFM1, ALAS1, ALDH6A1, ATP1B1, ATP5F1A, ATP5F1B, ATP5F1C, ATP5F1D, ATP5F1E, ATP5MC1, ATP5MC2, ATP5MC3, ATP5ME, ATP5MF, ATP5MG, ATP5PB, ATP5PD, ATP5PF, ATP5PO, ATP6AP1, ATP6V0B, ATP6V0C, ATP6V0E1, ATP6V1C1, ATP6V1D, ATP6V1E1, ATP6V1F, ATP6V1G1, ATP6V1H, BAX, BCKDHA, BDH2, CASP7, COX10, COX11, COX15, COX17, COX4I1, COX5A, COX5B, COX6A1, COX6B1, COX6C, COX7A2, COX7A2L, COX7B, COX7C, COX8A, COXFA4, CPT1A, CS, CYB5A, CYB5R3, CYC1, CYCS, DECR1, DLAT, DLD, DLST, ECH1, ECHS1, ECI1, ETFA, ETFB, ETFDH, FDX1, FH, FXN, GLUD1, GOT2, GPI, GPX4, GRPEL1, HADHA, HADHB, HCCS, HSD17B10, HSPA9, HTRA2, IDH1, IDH2, IDH3A, IDH3B, IDH3G, IMMT, ISCA1, ISCU, LDHA, LDHB, LRPPRC, MAOB, MDH1, MDH2, MFN2, MGST3, MPC1, MRPL11, MRPL15, MRPL34, MRPL35, MRPS11, MRPS12, MRPS15, MRPS22, MRPS30, MTRF1, MTRR, MTX2, NDUFA1, NDUFA2, NDUFA3, NDUFA5, NDUFA6, NDUFA7, NDUFA8, NDUFA9, NDUFAB1, NDUFB1, NDUFB2, NDUFB3, NDUFB4, NDUFB5, NDUFB6, NDUFB7, NDUFB8, NDUFC1, NDUFC2, NDUFS1, NDUFS2, NDUFS3, NDUFS4, NDUFS6, NDUFS7, NDUFS8, NDUFV1, NDUFV2, NNT, NQO2, OAT, OGDH, OPA1, OXA1L, PDHA1, PDHB, PDHX, PDK4, PDP1, PHB2, PHYH, PMPCA, POLR2F, POR, PRDX3, RETSAT, RHOT1, RHOT2, SDHA, SDHB, SDHC, SDHD, SLC25A11, SLC25A12, SLC25A20, SLC25A3, SLC25A4, SLC25A5, SLC25A6, SUCLA2, SUCLG1, SUPV3L1, SURF1, TCIRG1, TIMM10, TIMM13, TIMM17A, TIMM50, TIMM8B, TIMM9, TOMM22, TOMM70, UQCR10, UQCR11, UQCRB, UQCRC1, UQCRC2, UQCRFS1, UQCRH, UQCRQ, VDAC1, VDAC2, VDAC3

Column: ADVS-11-2306268-s001.xlsx-PROTEIN_SECRETION-V2
Genes (96): ABCA1, ADAM10, ANP32E, AP1G1, AP2B1, AP2M1, AP2S1, AP3B1, AP3S1, ARCN1, ARF1, ARFGAP3, ARFGEF1, ARFGEF2, ARFIP1, ATP1A1, ATP6V1B1, ATP6V1H, ATP7A, BET1, BNIP3, CAV2, CD63, CLCN3, CLN5, CLTA, CLTC, COG2, COPB1, COPB2, COPE, CTSC, DNM1L, DOP1A, DST, EGFR, ERGIC3, GALC, GBF1, GLA, GNAS, GOLGA4, GOSR2, ICA1, IGF2R, KIF1B, KRT18, LAMP2, LMAN1, M6PR, MAPK1, MON2, NAPA, NAPG, OCRL, PAM, PPT1, RAB14, RAB22A, RAB2A, RAB5A, RAB9A, RER1, RPS6KA3, SCAMP1, SCAMP3, SCRN1, SEC22B, SEC24D, SEC31A, SGMS1, SH3GL2, SNAP23, SNX2, SOD1, SSPN, STAM, STX12, STX16, STX7, TMED10, TMED2, TMX1, TOM1L1, TPD52, TSG101, TSPAN8, USO1, VAMP3, VAMP4, VAMP7, VPS45, VPS4B, YIPF6, YKT6, ZW10

Column: ADVS-11-2306268-s001.xlsx-TNFA_SIGNALING_VIA_NFKB-V2
Genes (199): ABCA1, ACKR3, AREG, ATF3, ATP2B1, B4GALT1, B4GALT5, BCL2A1, BCL3, BCL6, BHLHE40, BIRC2, BIRC3, BMP2, BTG1, BTG2, BTG3, CCL2, CCL20, CCL4, CCL5, CCN1, CCND1, CCNL1, CCRL2, CD44, CD69, CD80, CD83, CDKN1A, CEBPB, CEBPD, CFLAR, CLCF1, CSF1, CSF2, CXCL1, CXCL10, CXCL11, CXCL2, CXCL3, CXCL6, DENND5A, DNAJB4, DRAM1, DUSP1, DUSP2, DUSP4, DUSP5, EDN1, EFNA1, EGR1, EGR2, EGR3, EHD1, EIF1, ETS2, F2RL1, F3, FJX1, FOS, FOSB, FOSL1, FOSL2, FUT4, G0S2, GADD45A, GADD45B, GCH1, GEM, GFPT2, GPR183, HBEGF, HES1, ICAM1, ICOSLG, ID2, IER2, IER3, IER5, IFIH1, IFIT2, IFNGR2, IL12B, IL15RA, IL18, IL1A, IL1B, IL23A, IL6, IL6ST, IL7R, INHBA, IRF1, IRS2, JAG1, JUN, JUNB, KDM6B, KLF10, KLF2, KLF4, KLF6, KLF9, KYNU, LAMB3, LDLR, LIF, LITAF, MAFF, MAP2K3, MAP3K8, MARCKS, MCL1, MSC, MXD1, MYC, NAMPT, NFAT5, NFE2L2, NFIL3, NFKB1, NFKB2, NFKBIA, NFKBIE, NINJ1, NR4A1, NR4A2, NR4A3, OLR1, PANX1, PDE4B, PDLIM5, PER1, PFKFB3, PHLDA1, PHLDA2, PLAU, PLAUR, PLEK, PLK2, PLPP3, PMEPA1, PNRC1, PPP1R15A, PTGER4, PTGS2, PTPRE, PTX3, RCAN1, REL, RELA, RELB, RHOB, RIPK2, RNF19B, SAT1, SDC4, SERPINB2, SERPINB8, SERPINE1, SGK1, SIK1, SLC16A6, SLC2A3, SLC2A6, SMAD3, SNN, SOCS3, SOD2, SPHK1, SPSB1, SQSTM1, STAT5A, TANK, TAP1, TGIF1, TIPARP, TLR2, TNC, TNF, TNFAIP2, TNFAIP3, TNFAIP6, TNFAIP8, TNFRSF9, TNFSF9, TNIP1, TNIP2, TRAF1, TRIB1, TRIP10, TSC22D1, TUBB2A, VEGFA, YRDC, ZBTB10, ZC3H12A, ZFP36

Column: ADVS-11-2306268-s001.xlsx-UNFOLDED_PROTEIN_RESPONSE-V2
Genes (112): ALDH18A1, ARFGAP1, ASNS, ATF3, ATF4, ATF6, ATP6V0D1, BAG3, BANF1, CALR, CCL2, CEBPB, CEBPG, CHAC1, CKS1B, CNOT2, CNOT4, CNOT6, CXXC1, DCP1A, DCP2, DCTN1, DDIT4, DDX10, DKC1, DNAJA4, DNAJB9, DNAJC3, EDC4, EDEM1, EEF2, EIF2AK3, EIF2S1, EIF4A1, EIF4A2, EIF4A3, EIF4E, EIF4EBP1, EIF4G1, ERN1, ERO1A, EXOC2, EXOSC1, EXOSC10, EXOSC2, EXOSC4, EXOSC5, EXOSC9, FKBP14, FUS, GEMIN4, GOSR2, H2AX, HERPUD1, HSP90B1, HSPA5, HSPA9, HYOU1, IARS1, IFIT1, IGFBP1, IMP3, KDELR3, KHSRP, KIF5B, LSM1, LSM4, MTHFD2, MTREX, NABP1, NFYA, NFYB, NHP2, NOLC1, NOP14, NOP56, NPM1, PAIP1, PARN, PDIA5, PDIA6, POP4, PREB, PSAT1, RPS14, RRP9, SDAD1, SEC11A, SEC31A, SERP1, SHC1, SLC1A4, SLC30A5, SLC7A5, SPCS1, SPCS3, SRPRA, SRPRB, SSR1, STC2, TARS1, TATDN2, TSPYL2, TUBB2A, VEGFA, WFS1, WIPI1, XBP1, XPOT, YIF1A, YWHAZ, ZBTB17

Column: ADVS-11-2306268-s001.xlsx-UV_RESPONSE_DN-V2
Genes (144): ABCC1, ACVR2A, ADD3, ADGRL2, ADORA2B, AGGF1, AKT3, AMPH, ANXA2, ANXA4, APBB2, ARHGEF9, ATP2B1, ATP2B4, ATP2C1, ATRN, ATRX, ATXN1, BCKDHB, BDNF, BHLHE40, BMPR1A, CACNA1A, CAP2, CAV1, CCN1, CDC42BPA, CDK13, CDKN1B, CDON, CELF2, CITED2, COL11A1, COL1A1, COL1A2, COL3A1, COL5A2, DAB2, DBP, DDAH1, DLC1, DLG1, DMAC2L, DUSP1, DYRK1A, EFEMP1, ERBB2, F3, FBLN5, FHL2, FYN, FZD2, GCNT1, GJA1, GRK5, HAS2, ICA1, ID1, IGF1R, IGFBP5, INPP4B, INSIG1, IRS1, ITGB3, KALRN, KCNMA1, KIT, LAMC1, LDLR, LPAR1, LTBP1, MAGI2, MAP1B, MAP2K5, MAPK14, MET, MGLL, MGMT, MIOS, MMP16, MRPS31, MT1E, MTA1, MYC, NEK7, NFIB, NFKB1, NIPBL, NOTCH2, NR1D2, NR3C1, NRP1, PDGFRB, PDLIM5, PEX14, PHF3, PIAS3, PIK3CD, PIK3R3, PLCB4, PLPP3, PMP22, PPARG, PRDM2, PRKAR2B, PRKCA, PRKCE, PTEN, PTGFR, PTPN21, PTPRM, RASA2, RBPMS, RGS4, RND3, RUNX1, RXRA, SCAF8, SCHIP1, SCN8A, SDC2, SERPINE1, SFMBT1, SIPA1L1, SLC67A1, SLC7A1, SMAD3, SMAD7, SNAI2, SPOP, SRI, SYNE1, SYNJ2, TENT4A, TFPI, TGFBR2, TGFBR3, TJP1, TOGARAM1, VAV2, VLDLR, WDR37, YTHDC1, ZMIZ1

Column: ADVS-11-2306268-s001.xlsx-ADIPOGENESIS-V2
Genes (200): ABCA1, ABCB8, ACAA2, ACADL, ACADM, ACADS, ACLY, ACO2, ACOX1, ADCY6, ADIG, ADIPOQ, ADIPOR2, AGPAT3, AIFM1, AK2, ALDH2, ALDOA, ANGPT1, ANGPTL4, APLP2, APOE, ARAF, ARL4A, ATL2, ATP1B3, ATP5PO, BAZ2A, BCKDHA, BCL2L13, BCL6, C3, CAT, CAVIN1, CAVIN2, CCNG2, CD151, CD302, CD36, CDKN2C, CHCHD10, CHUK, CIDEA, CMBL, CMPK1, COL15A1, COL4A1, COQ3, COQ5, COQ9, COX6A1, COX7B, COX8A, CPT2, CRAT, CS, CYC1, CYP4B1, DBT, DDT, DECR1, DGAT1, DHCR7, DHRS7, DHRS7B, DLAT, DLD, DNAJB9, DNAJC15, DRAM2, ECH1, ECHS1, ELMOD3, ELOVL6, ENPP2, EPHX2, ESRRA, ESYT1, ETFB, FABP4, FAH, FZD4, G3BP2, GADD45A, GBE1, GHITM, GPAM, GPAT4, GPD2, GPHN, GPX3, GPX4, GRPEL1, HADH, HIBCH, HSPB8, IDH1, IDH3A, IDH3G, IFNGR1, IMMT, ITGA7, ITIH5, ITSN1, JAGN1, LAMA4, LEP, LIFR, LIPE, LPCAT3, LPL, LTC4S, MAP4K3, MCCC1, MDH2, ME1, MGLL, MGST3, MIGA2, MRAP, MRPL15, MTARC2, MTCH2, MYLK, NABP1, NDUFA5, NDUFAB1, NDUFB7, NDUFS3, NKIRAS1, NMT1, OMD, ORM1, PDCD4, PEMT, PEX14, PFKFB3, PFKL, PGM1, PHLDB1, PHYH, PIM3, PLIN2, POR, PPARG, PPM1B, PPP1R15B, PRDX3, PREB, PTCD3, PTGER3, QDPR, RAB34, REEP5, REEP6, RETN, RETSAT, RIOK3, RMDN3, RNF11, RREB1, RTN3, SAMM50, SCARB1, SCP2, SDHB, SDHC, SLC19A1, SLC1A5, SLC25A1, SLC25A10, SLC27A1, SLC5A6, SLC66A3, SNCG, SOD1, SORBS1, SOWAHC, SPARCL1, SQOR, SSPN, STAT5A, STOM, SUCLG1, SULT1A1, TALDO1, TANK, TKT, TOB1, TST, UBC, UBQLN1, UCK1, UCP2, UQCR10, UQCR11, UQCRC1, UQCRQ, VEGFB, YWHAG

Column: ADVS-11-2306268-s001.xlsx-ESTROGEN_RESPONSE_EARLY-V2
Genes (200): ABAT, ABCA3, ABHD2, ABLIM1, ADCY1, ADCY9, ADD3, AFF1, AKAP1, ALDH3B1, AMFR, ANXA9, AQP3, AR, AREG, ARL3, ASB13, B4GALT1, BAG1, BCL11B, BCL2, BHLHE40, BLVRB, CA12, CALB2, CALCR, CANT1, CBFA2T3, CCN5, CCND1, CD44, CELSR1, CELSR2, CHPT1, CISH, CLDN7, CLIC3, CXCL12, CYP26B1, DEPTOR, DHCR7, DHRS2, DHRS3, DLC1, DYNLT3, EEIG1, EGR3, ELF1, ELF3, ELOVL2, ELOVL5, ENDOD1, ESRP2, FARP1, FASN, FCMR, FDFT1, FHL2, FKBP4, FKBP5, FLNB, FOS, FOXC1, FRK, GAB2, GFRA1, GJA1, GLA, GREB1, HES1, HR, HSPB8, IGF1R, IGFBP4, IL17RB, IL6ST, INHBB, INPP5F, ISG20L2, ITPK1, JAK2, KAZN, KCNK15, KCNK5, KDM4B, KLF10, KLF4, KLK10, KRT13, KRT15, KRT18, KRT19, KRT8, LAD1, LRIG1, MAPT, MAST4, MED13L, MED24, MICB, MINDY1, MLPH, MPPED2, MREG, MSMB, MUC1, MYB, MYBBP1A, MYBL1, MYC, MYOF, NADSYN1, NAV2, NBL1, NCOR2, NHERF1, NPY1R, NRIP1, NXT1, OLFM1, OLFML3, OPN3, OVOL2, P2RY2, PAPSS2, PDLIM3, PDZK1, PEX11A, PGR, PLAAT3, PMAIP1, PODXL, PPIF, PRSS23, PTGES, RAB17, RAB31, RAPGEFL1, RARA, RASGRP1, RBBP8, REEP1, RET, RETREG1, RHOBTB3, RHOD, RPS6KA2, RRP12, SCARB1, SCNN1A, SEC14L2, SEMA3B, SFN, SH3BP5, SIAH2, SLC16A1, SLC19A2, SLC1A1, SLC1A4, SLC22A5, SLC24A3, SLC26A2, SLC27A2, SLC2A1, SLC37A1, SLC39A6, SLC7A2, SLC7A5, SNX24, SOX3, STC2, SULT2B1, SVIL, SYBU, SYNGR1, SYT12, TBC1D30, TFAP2C, TFF1, TFF3, TGIF2, TGM2, THSD4, TIAM1, TIPARP, TJP3, TMEM164, TMPRSS3, TOB1, TPBG, TPD52L1, TSKU, TTC39A, TUBB2B, UGCG, UNC119, WFS1, WWC1, XBP1, ZNF185

Column: ADVS-11-2306268-s001.xlsx-ESTROGEN_RESPONSE_LATE-V2
Genes (200): ABCA3, ABHD2, ACOX2, ADD3, AFF1, AGR2, ALDH3A2, ALDH3B1, AMFR, ANXA9, AREG, ARL3, ASCL1, ASS1, ATP2B4, BAG1, BATF, BCL2, BLVRB, BTG3, CA12, CA2, CACNA2D2, CALCR, CAV1, CCN5, CCNA1, CCND1, CD44, CD9, CDC20, CDC6, CDH1, CELSR2, CHPT1, CHST8, CISH, CKB, CLIC3, COX6C, CPE, CXCL12, CXCL14, CYP26B1, CYP4F11, DCXR, DHCR7, DHRS2, DLG5, DNAJC1, DNAJC12, DUSP2, DYNLT3, EEIG1, EGR3, ELOVL5, EMP2, ETFB, FABP5, FARP1, FDFT1, FGFR3, FKBP4, FKBP5, FLNB, FOS, FOXC1, FRK, GAL, GALE, GFUS, GINS2, GJB3, GLA, GPER1, HMGCS2, HOMER2, HPRT1, HR, HSPA4L, HSPB8, ID2, IDH2, IGFBP4, IGSF1, IL17RB, IL6ST, IMPA2, ISG20, ITPK1, JAK1, JAK2, KCNK5, KIF20A, KLF4, KLK10, KLK11, KRT13, KRT19, LAMC2, LARGE1, LLGL2, LSR, LTF, MAPK13, MAPT, MDK, MEST, METTL3, MICB, MOCS2, MYB, MYOF, NAB2, NBL1, NCOR2, NHERF1, NMU, NPY1R, NRIP1, NXT1, OLFM1, OPN3, OVOL2, PAPSS2, PCP4, PDCD4, PDLIM3, PDZK1, PERP, PGR, PKP3, PLAAT3, PLAC1, PLK4, PLXNB1, PPIF, PRKAR2B, PRLR, PRSS23, PTGER3, PTGES, PTPN6, RAB31, RABEP1, RAPGEFL1, RBBP8, RET, RNASEH2A, RPS6KA2, S100A9, SCARB1, SCNN1A, SCUBE2, SEMA3B, SERPINA1, SERPINA3, SERPINA5, SFN, SGK1, SIAH2, SLC16A1, SLC1A4, SLC22A5, SLC24A3, SLC26A2, SLC27A2, SLC29A1, SLC2A8, SLC7A5, SNX10, SORD, SOX3, ST14, ST6GALNAC2, STIL, SULT2B1, TFAP2C, TFF1, TFF3, TFPI2, TH, TIAM1, TJP3, TMPRSS3, TNNC1, TOB1, TOP2A, TPBG, TPD52L1, TPSAB1, TRIM29, TSPAN13, TST, UGDH, UNC13B, WFS1, XBP1, XRCC3, ZFP36

Column: ADVS-11-2306268-s001.xlsx-FATTY_ACID_METABOLISM-V2
Genes (157): AADAT, ACAA1, ACAA2, ACADL, ACADM, ACADS, ACADVL, ACAT2, ACO2, ACOT2, ACOT8, ACOX1, ACSL1, ACSL4, ACSL5, ACSM3, ACSS1, ADH1C, ADH7, ADIPOR2, ADSL, ALAD, ALDH1A1, ALDH3A1, ALDH3A2, ALDH9A1, ALDOA, AOC3, APEX1, AQP7, AUH, BCKDHB, BLVRA, BMPR1B, BPHL, CA2, CA4, CA6, CBR1, CBR3, CD1D, CD36, CEL, CIDEA, CPOX, CPT1A, CPT2, CRAT, CRYZ, CYP1A1, CYP4A11, CYP4A22, D2HGDH, DECR1, DHCR24, DLD, DLST, ECH1, ECHS1, ECI1, ECI2, EHHADH, ELOVL5, ENO2, ENO3, EPHX1, ERP29, ETFDH, FABP1, FABP2, FASN, FH, FMO1, G0S2, GABARAPL1, GAD2, GAPDHS, GCDH, GLUL, GPD1, GPD2, GRHPR, GSTZ1, H2AZ1, HADH, HADHB, HAO2, HCCS, HIBCH, HMGCL, HMGCS1, HMGCS2, HPGD, HSD17B10, HSD17B11, HSD17B4, HSD17B7, HSDL2, HSP90AA1, HSPH1, IDH1, IDH3B, IDH3G, IDI1, IL4I1, INMT, KMT5A, LDHA, LGALS1, LTC4S, MAOA, MCEE, MDH1, MDH2, ME1, METAP1, MGLL, MIF, MIX23, MLYCD, NBN, NCAPH2, NSDHL, NTHL1, ODC1, OSTC, PCBD1, PDHA1, PDHB, PPARA, PRDX6, PSME1, PTPRG, PTS, RAP1GDS1, RDH11, RDH16, REEP6, RETSAT, S100A10, SDHA, SDHC, SDHD, SERINC1, SLC22A5, SMS, SUCLA2, SUCLG1, SUCLG2, TDO2, TP53INP2, UBE2L6, UGDH, UROD, UROS, VNN1, YWHAH

Column: ADVS-11-2306268-s001.xlsx-HEME_METABOLISM-V2
Genes (198): ABCB6, ABCG2, ACKR1, ACP5, ACSL6, ADD1, ADD2, ADIPOR1, AGPAT4, AHSP, ALAD, ALAS2, ALDH1L1, ALDH6A1, ANK1, AQP3, ARHGEF12, ARL2BP, ASNS, ATG4A, ATP6V0A1, BACH1, BCAM, BLVRA, BLVRB, BMP2K, BNIP3L, BPGM, BSG, BTG2, BTRC, C3, CA1, CA2, CAST, CAT, CCDC28A, CCND3, CDC27, CDR2, CIRSR, CLCN3, CLIC2, CPOX, CTNS, CTSB, CTSE, DAAM1, DCAF10, DCAF11, DCUN1D1, DMTN, E2F2, EIF2AK1, ELL2, ENDOD1, EPB41, EPB42, EPOR, ERMAP, EZH1, FBXO34, FBXO7, FBXO9, FECH, FN3K, FOXJ2, FOXO3, FTCD, GAPVD1, GATA1, GCLC, GCLM, GDE1, GLRX5, GMPS, GYPA, GYPB, GYPC, GYPE, H1-0, H4C3, HAGH, HBB, HBD, HBQ1, HBZ, HDGF, HEBP1, HMBS, HTATIP2, HTRA2, ICAM4, IGSF3, ISCA1, KAT2B, KDM7A, KEL, KHNYN, KLF1, KLF3, LAMP2, LMO2, LPIN2, LRP10, MAP2K3, MARCHF2, MARCHF8, MARK3, MBOAT2, MFHAS1, MGST3, MINPP1, MKRN1, MOCOS, MOSPD1, MPP1, MXI1, MYL4, NARF, NCOA4, NEK7, NFE2, NFE2L1, NNT, NR3C1, NUDT4, OPTN, OSBP2, P4HA2, PC, PDZK1IP1, PGLS, PICALM, PIGQ, PPOX, PPP2R5B, PRDX2, PSMD9, RAD23A, RANBP10, RAP1GAP, RBM38, RBM5, RCL1, RHAG, RHCE, RHD, RIOK3, RNF123, RNF19A, SDCBP, SEC14L1, SELENBP1, SIDT2, SLC10A3, SLC11A2, SLC22A4, SLC25A37, SLC25A38, SLC2A1, SLC30A1, SLC30A10, SLC4A1, SLC66A2, SLC6A8, SLC6A9, SLC7A11, SMOX, SNCA, SPTA1, SPTB, SYNJ1, TAL1, TCEA1, TENT5C, TFDP2, TFRC, TMCC2, TMEM9B, TNRC6B, TNS1, TOP1, TRAK2, TRIM10, TRIM58, TSPAN5, TSPO2, TYR, UBAC1, UCP2, UROD, UROS, USP15, VEZF1, XK, XPO7, YPEL5

Column: ADVS-11-2306268-s001.xlsx-MITOTIC_SPINDLE-V2
Genes (199): ABI1, ABL1, ABR, ACTN4, AKAP13, ALMS1, ALS2, ANLN, APC, ARAP3, ARF6, ARFGEF1, ARFIP2, ARHGAP10, ARHGAP27, ARHGAP29, ARHGAP4, ARHGAP5, ARHGDIA, ARHGEF11, ARHGEF12, ARHGEF2, ARHGEF3, ARHGEF7, ARL8A, ATG4B, AURKA, BCAR1, BCL2L11, BCR, BIN1, BIRC5, BRCA2, BUB1, CAPZB, CCDC88A, CCNB2, CD2AP, CDC27, CDC42, CDC42BPA, CDC42EP1, CDC42EP2, CDC42EP4, CDK1, CDK5RAP2, CENPE, CENPF, CEP131, CEP192, CEP250, CEP57, CEP72, CKAP5, CLASP1, CLIP1, CLIP2, CNTRL, CNTROB, CPAP, CSNK1D, CTTN, CYTH2, DLG1, DLGAP5, DOCK2, DOCK4, DST, DYNC1H1, DYNLL2, ECT2, EPB41, EPB41L2, ESPL1, EZR, FARP1, FBXO5, FGD4, FGD6, FLNA, FLNB, FSCN1, GEMIN4, GSN, HDAC6, HOOK3, INCENP, ITSN1, KATNA1, KATNB1, KIF11, KIF15, KIF1B, KIF20B, KIF22, KIF23, KIF2C, KIF3B, KIF3C, KIF4A, KIF5B, KIFAP3, KLC1, KNTC1, KPTN, LATS1, LLGL1, LMNB1, LRPPRC, MAP1S, MAP3K11, MAPRE1, MARCKS, MARK4, MID1, MID1IP1, MYH10, MYH9, MYO1E, MYO9B, NCK1, NCK2, NDC80, NEDD9, NEK2, NET1, NF1, NIN, NOTCH2, NUMA1, NUSAP1, OPHN1, PAFAH1B1, PALLD, PCGF5, PCM1, PCNT, PDLIM5, PIF1, PKD2, PLEKHG2, PLK1, PPP4R2, PRC1, PREX1, PXN, RAB3GAP1, RABGAP1, RACGAP1, RALBP1, RANBP9, RAPGEF5, RAPGEF6, RASA1, RASA2, RASAL2, RFC1, RHOF, RHOT2, RICTOR, ROCK1, SAC3D1, SASS6, SEPTIN9, SHROOM1, SHROOM2, SMC1A, SMC3, SMC4, SORBS2, SOS1, SPTAN1, SPTBN1, SSH2, STAU1, STK38L, SUN2, SYNPO, TAOK2, TBCD, TIAM1, TLK1, TOP2A, TPX2, TRIO, TSC1, TTK, TUBA4A, TUBD1, TUBGCP2, TUBGCP3, TUBGCP5, TUBGCP6, UXT, VCL, WASF1, WASF2, WASL, YWHAE

Column: ADVS-11-2306268-s001.xlsx-P53_PATHWAY-V2
Genes (198): ABAT, ABCC5, ABHD4, ACVR1B, ADA, AEN, AK1, ALOX15B, ANKRA2, APAF1, APP, ATF3, BAIAP2, BAK1, BAX, BLCAP, BMP2, BTG1, BTG2, CASP1, CCND2, CCND3, CCNG1, CCNK, CCP110, CD81, CD82, CDH13, CDK5R1, CDKN1A, CDKN2A, CDKN2AIP, CDKN2B, CEBPA, CGRRF1, CLCA2, COQ8A, CSRNP2, CTSD, CTSF, CYFIP2, DCXR, DDB2, DDIT3, DDIT4, DEF6, DGKA, DNTTIP2, DRAM1, EI24, ELP1, EPHA2, EPHX1, EPS8L2, ERCC5, F2R, FAM162A, FAS, FBXW7, FDXR, FGF13, FOS, FOXO3, FUCA1, GADD45A, GLS2, GM2A, GPX2, H1-2, H2AJ, HBEGF, HDAC3, HEXIM1, HINT1, HMOX1, HRAS, HSPA4L, IER3, IER5, IFI30, IL1A, INHBB, IP6K2, IRAG2, IRAK1, ISCU, ITGB4, JAG2, JUN, KIF13B, KLF4, KLK8, KRT17, LDHB, LIF, MAPKAPK3, MDM2, MKNK2, MXD1, MXD4, NDRG1, NHLH2, NINJ1, NOL8, NOTCH1, NUDT15, NUPR1, OSGIN1, PCNA, PDGFA, PERP, PHLDA3, PIDD1, PITPNC1, PLK2, PLK3, PLXNB2, PMM1, POLH, POM121, PPM1D, PPP1R15A, PRKAB1, PRMT2, PROCR, PTPN14, PTPRE, RAB40C, RACK1, RAD51C, RAD9A, RALGDS, RAP2B, RB1, RCHY1, RETSAT, RGS16, RHBDF2, RNF19B, RPL18, RPL36, RPS12, RPS27L, RRAD, RRP8, RXRA, S100A10, S100A4, SAT1, SDC1, SEC61A1, SERPINB5, SERTAD3, SESN1, SFN, SLC19A2, SLC35D1, SLC3A2, SLC7A11, SOCS1, SP1, SPHK1, ST14, STEAP3, STOM, TAP1, TAX1BP3, TCHH, TCN2, TGFA, TGFB1, TM4SF1, TM7SF3, TNFSF9, TNNI1, TOB1, TP53, TP63, TPD52L1, TPRKB, TRAF4, TRAFD1, TRIAP1, TRIB3, TSC22D1, TSPYL2, TXNIP, UPP1, VAMP8, VDR, VWA5A, WRAP73, WWP1, XPC, ZBTB16, ZFP36L1, ZMAT3, ZNF365

Column: ADVS-11-2306268-s001.xlsx-PEROXISOME-V2
Genes (104): ABCB1, ABCB4, ABCB9, ABCC5, ABCC8, ABCD1, ABCD2, ABCD3, ACAA1, ACOT8, ACOX1, ACSL1, ACSL4, ACSL5, ALB, ALDH1A1, ALDH9A1, ATXN1, BCL10, CACNA1B, CADM1, CAT, CDK7, CEL, CLN6, CLN8, CNBP, CRABP1, CRABP2, CRAT, CTBP1, CTPS1, DHCR24, DHRS3, DIO1, DLG4, ECH1, ECI2, EHHADH, ELOVL5, EPHX2, ERCC1, ERCC3, ESR2, FABP6, FADS1, FDPS, FIS1, GNPAT, GSTK1, HAO2, HMGCL, HRAS, HSD11B2, HSD17B11, HSD17B4, HSD3B7, IDE, IDH1, IDH2, IDI1, ISOC1, ITGB1BP1, LONP2, MLYCD, MSH2, MVP, NR1I2, NUDT19, PABPC1, PEX11A, PEX11B, PEX13, PEX14, PEX2, PEX5, PEX6, PRDX1, PRDX5, RDH11, RETSAT, RXRG, SCGB1A1, SCP2, SEMA3C, SERPINA6, SIAH1, SLC23A2, SLC25A17, SLC25A19, SLC25A4, SLC27A2, SLC35B2, SMARCC1, SOD1, SOD2, STS, SULT2B1, TOP2A, TSPO, TTR, UGT2B17, VPS4B, YWHAH

Column: ADVS-11-2306268-s001.xlsx-UV_RESPONSE_UP-V2
Genes (158): ABCB1, ACAA1, AGO2, ALAS1, ALDOA, AMD1, AP2S1, APOM, AQP3, ARRB2, ASNS, ATF3, ATP6V1C1, ATP6V1F, BAK1, BCL2L11, BID, BMP2, BSG, BTG1, BTG2, BTG3, C4BPB, CA2, CASP3, CCK, CCND3, CCNE1, CDC34, CDC5L, CDK2, CDKN1C, CDKN2B, CDO1, CEBPG, CHKA, CHRNA5, CLCN2, CLTB, CNP, COL2A1, CREG1, CTSV, CXCL2, CYB5B, CYB5R1, CYP1A1, DDX21, DGAT1, DLG4, DNAJA1, DNAJB1, E2F5, EIF2S3, EIF5, ENO2, EPCAM, EPHX1, FEN1, FGF18, FKBP4, FMO1, FOS, FOSB, FURIN, GAL, GCH1, GGH, GLS, GPX3, GRINA, GRPEL1, H2AX, HLA-F, HMOX1, HNRNPU, HSPA13, HSPA2, HTR7, HYAL2, ICAM1, IGFBP2, IL6, IL6ST, IRF1, JUNB, KCNH2, KLHDC3, LHX2, LYN, MAOA, MAPK8IP2, MARK2, MGAT1, MMP14, MRPL23, MSX1, NAT1, NFKBIA, NKX2-5, NPTX2, NPTXR, NR4A1, NTRK3, NUP58, NXF1, OLFM1, ONECUT1, PARP2, PDAP1, PDLIM3, PLCL1, POLE3, POLG2, POLR2H, PPAT, PPIF, PPP1R2, PPT1, PRKACA, PRKCD, PRPF3, PSMC3, PTPRD, RAB27A, RASGRP1, RET, RFC4, RHOB, RPN1, RRAD, RXRB, SELENOW, SHOX2, SIGMAR1, SLC25A4, SLC6A12, SLC6A8, SOD2, SPR, SQSTM1, STARD3, STIP1, STK25, SULT1A1, TACR3, TAP1, TARS1, TCHH, TFRC, TGFBRAP1, TMBIM6, TST, TUBA4A, TYRO3, UROD, WIZ, YKT6

Column: ADVS-11-2306268-s001.xlsx-XENOBIOTIC_METABOLISM-V2
Genes (200): ABCC2, ABCC3, ABCD2, ABHD6, ACO2, ACOX1, ACOX2, ACOX3, ACP1, ACP2, ACSM1, ADH1C, ADH5, ADH7, AHCY, AKR1C2, AKR1C3, ALAS1, ALDH2, ALDH3A1, ALDH9A1, ANGPTL3, AOX1, AP4B1, APOE, AQP9, ARG1, ARG2, ARPP19, ASL, ATOH8, ATP2A2, BCAR1, BCAT1, BLVRB, BPHL, CA2, CASP6, CAT, CBR1, CCL25, CD36, CDA, CDO1, CES1, CFB, CNDP2, COMT, CROT, CRP, CSAD, CYB5A, CYFIP2, CYP17A1, CYP1A1, CYP1A2, CYP26A1, CYP27A1, CYP2C18, CYP2E1, CYP2J2, CYP2S1, CYP4F2, DCXR, DDAH2, DDC, DDT, DHPS, DHRS1, DHRS7, ECH1, ELOVL5, ENPEP, ENTPD5, EPHA2, EPHX1, ESR1, ETFDH, ETS2, F10, F11, FABP1, FAH, FAS, FBLN1, FBP1, FETUB, FMO1, FMO3, G6PC1, GABARAPL1, GAD1, GART, GCH1, GCKR, GCLC, GCNT2, GNMT, GSR, GSS, GSTA3, GSTM4, GSTO1, GSTT2, HACL1, HES6, HGFAC, HMOX1, HNF4A, HPRT1, HRG, HSD11B1, HSD17B2, ID2, IDH1, IGF1, IGFBP1, IGFBP4, IL1R1, IRF8, ITIH1, ITIH4, JUP, KARS1, KYNU, LCAT, LEAP2, LONP1, LPIN2, MAN1A1, MAOA, MARCHF6, MBL2, MCCC2, MPP2, MT2A, MTHFD1, NDRG2, NFS1, NINJ1, NMT1, NPC1, NQO1, PAPSS2, PC, PDK4, PDLIM5, PEMT, PGD, PGRMC1, PINK1, PLG, PMM1, POR, PPARD, PROS1, PSMB10, PTGDS, PTGES, PTGES3, PTGR1, PTS, PYCR1, RAP1GAP, RBP4, REG1A, RETSAT, SAR1B, SERPINA6, SERPINE1, SERTAD1, SHMT2, SLC12A4, SLC1A5, SLC22A1, SLC35B1, SLC35D1, SLC46A3, SLC6A12, SLC6A6, SMOX, SPINT2, SSR3, TAT, TDO2, TGFB2, TKFC, TMBIM6, TMEM176B, TMEM97, TNFRSF1A, TPST1, TTPA, TYR, UGDH, UPB1, UPP1, VNN1, VTN, XDH

Column: ADVS-11-2306268-s001.xlsx-SPERMATOGENESIS-V2
Genes (135): ACE, ACKR5, ACRBP, ACRV1, ACTL7B, ADAD1, ADAM2, ADCYAP1, AGFG1, AKAP4, ALOX15, ARL4A, ART3, AURKA, BRAF, BUB1, CAMK4, CCNA1, CCNB2, CCT6B, CDK1, CDKN3, CFTR, CHFR, CHRM4, CLGN, CLPB, CLVS1, CNIH2, COIL, CRISP2, CSNK2A2, CST8, DBF4, DCC, DDX25, DDX4, DMC1, DMRT1, DNAJB8, DPEP3, ELOVL3, EZH2, GAD1, GAPDHS, GFI1, GMCL1, GRM8, GSG1, GSTM3, H1-6, HBZ, HOXB1, HSPA1L, HSPA2, HSPA4L, HTR5A, IDE, IFT88, IL12RB2, IL13RA2, IP6K1, JAM3, KIF2C, LDHC, LPIN1, MAP7, MAST2, MEP1B, MLF1, MLLT10, MTNR1A, MTOR, NAA11, NCAPH, NEFH, NEK2, NF2, NOS1, NPHP1, NPY5R, OAZ3, ODF1, PACRG, PAPOLB, PARP2, PCSK1N, PCSK4, PDHA2, PEBP1, PGK2, PGS1, PHF7, PHKG2, PIAS2, POMC, PRKAR2A, PRM2, PSMG1, RAD17, RFC4, RPL39L, SCG3, SCG5, SEPTIN4, SHE, SIRT1, SLC12A2, SLC2A5, SNAP91, SPATA6, SPMAP2, STAM2, STRBP, SYCP1, TALDO1, TCP11, TEKT2, TKTL1, TLE4, TNNI3, TNP1, TNP2, TOPBP1, TSN, TSSK2, TTK, TUBA3C, TULP2, VDAC3, YBX2, ZC2HC1C, ZC3H14, ZNRF4, ZPBP

Column: ADVS-11-2306268-s001.xlsx-APOPTOSIS-V2
Genes (161): ADD1, AIFM3, ANKH, ANXA1, APP, ATF3, AVPR1A, BAX, BCAP31, BCL10, BCL2L1, BCL2L10, BCL2L11, BCL2L2, BGN, BID, BIK, BIRC3, BMF, BMP2, BNIP3L, BRCA1, BTG2, BTG3, CASP1, CASP2, CASP3, CASP4, CASP6, CASP7, CASP8, CASP9, CAV1, CCNA1, CCND1, CCND2, CD14, CD2, CD38, CD44, CD69, CDC25B, CDK2, CDKN1A, CDKN1B, CFLAR, CLU, CREBBP, CTH, CTNNB1, CYLD, DAP, DAP3, DCN, DDIT3, DFFA, DIABLO, DNAJA1, DNAJC3, DNM1L, DPYD, EBP, EGR3, EMP1, ENO2, ERBB2, ERBB3, EREG, ETF1, F2, F2R, FAS, FASLG, FDXR, FEZ1, GADD45A, GADD45B, GCH1, GNA15, GPX1, GPX3, GPX4, GSN, GSR, GSTM1, GUCY2D, H1-0, HGF, HMGB2, HMOX1, HSPB1, IER3, IFITM3, IFNB1, IFNGR1, IGF2R, IGFBP6, IL18, IL1A, IL1B, IL6, IRF1, ISG20, JUN, KRT18, LEF1, LGALS3, LMNA, LUM, MADD, MCL1, MGMT, MMP2, NEDD9, NEFH, PAK1, PDCD4, PDGFRB, PEA15, PLAT, PLCB2, PLPPR4, PMAIP1, PPP2R5B, PPP3R1, PPT1, PRF1, PSEN1, PSEN2, PTK2, RARA, RELA, RETSAT, RHOB, RHOT2, RNASEL, ROCK1, SAT1, SATB1, SC5D, SLC20A1, SMAD7, SOD1, SOD2, SPTAN1, SQSTM1, TAP1, TGFB2, TGFBR3, TIMP1, TIMP2, TIMP3, TNF, TNFRSF12A, TNFSF10, TOP2A, TSPO, TXNIP, VDAC2, WEE1, XIAP

Column: ADVS-11-2306268-s001.xlsx-KRAS_SIGNALING_DN-V2
Genes (200): ABCB11, ABCG4, ACTC1, ADRA2C, AKR1B10, ALOX12B, AMBN, ARHGDIG, ARPP21, ASB7, ATP4A, ATP6V1B1, BARD1, BMPR1B, BRDT, BTG2, C5, CACNA1F, CACNG1, CALCB, CALML5, CAMK1D, CAPN9, CCDC106, CCNA1, CCR8, CD207, CD40LG, CD80, CDH16, CDKAL1, CELSR2, CHRNG, CHST2, CKM, CLDN16, CLDN8, CLPS, CLSTN3, CNTFR, COL2A1, COPZ2, COQ8A, CPA2, CPB1, CPEB3, CYP11B2, CYP39A1, DCC, DLK2, DTNB, EDAR, EDN1, EDN2, EFHD1, EGF, ENTPD7, EPHA5, FGF16, FGF22, FGFR3, FGGY, FSHB, GAMT, GDNF, GP1BA, GP2, GPR19, GPR3, GPRC5C, GRID2, GTF3C5, HNF1A, HSD11B2, HTR1B, HTR1D, IDUA, IFI44L, IFNG, IGFBP2, IL12B, IL5, INSL5, IRS4, ITGB1BP2, ITIH3, KCND1, KCNE2, KCNMB1, KCNN1, KCNQ2, KLHDC8A, KLK7, KLK8, KMT2D, KRT1, KRT13, KRT15, KRT4, KRT5, LFNG, LGALS7, LYPD3, MACROH2A2, MAGIX, MAST3, MEFV, MFSD6, MSH5, MTHFR, MX1, MYH7, MYO15A, MYOT, NGB, NOS1, NPHS1, NPY4R, NR4A2, NR6A1, NRIP2, NTF3, NUDT11, OXT, P2RX6, P2RY4, PAX3, PAX4, PCDHB1, PDCD1, PDE6B, PDK2, PKP1, PLAG1, PNMT, PRKN, PRODH, PROP1, PTGFR, PTPRJ, RGS11, RIBC2, RSAD2, RYR1, RYR2, SCGB1A1, SCN10A, SELENOP, SERPINA10, SERPINB2, SGK1, SHOX2, SIDT1, SKIL, SLC12A3, SLC16A7, SLC25A23, SLC29A3, SLC30A3, SLC38A3, SLC5A5, SLC6A14, SLC6A3, SMPX, SNCB, SNN, SOX10, SPHK2, SPRR3, SPTBN2, SSTR4, STAG3, SYNPO, TAS2R4, TCF7L1, TCL1A, TENM2, TENT5C, TEX15, TFAP2B, TFCP2L1, TFF2, TG, TGFB2, TGM1, THNSL2, THRB, TLX1, TNNI3, TSHB, UGT2B17, UPK3B, VPREB1, VPS50, WNT16, YBX2, YPEL1, ZBTB16, ZC2HC1C, ZNF112

Column: ADVS-11-2306268-s001.xlsx-BILE_ACID_METABOLISM-V2
Genes (112): ABCA1, ABCA2, ABCA3, ABCA4, ABCA5, ABCA6, ABCA8, ABCA9, ABCD1, ABCD2, ABCD3, ABCG4, ABCG8, ACSL1, ACSL5, AGXT, AKR1D1, ALDH1A1, ALDH8A1, ALDH9A1, AMACR, APOA1, AQP9, AR, ATXN1, BBOX1, BCAR3, BMP6, CAT, CH25H, CROT, CYP27A1, CYP39A1, CYP46A1, CYP7A1, CYP7B1, CYP8B1, DHCR24, DIO1, DIO2, EFHC1, EPHX2, FADS1, FADS2, FDXR, GC, GCLM, GNMT, GNPAT, GSTK1, HACL1, HAO1, HSD17B11, HSD17B4, HSD17B6, HSD3B1, HSD3B7, IDH1, IDH2, IDI1, ISOC1, KLF1, LCK, LIPE, LONP2, MLYCD, NEDD4, NPC1, NR0B2, NR1H4, NR1I2, NR3C2, NUDT12, OPTN, PAOX, PECR, PEX1, PEX11A, PEX11G, PEX12, PEX13, PEX16, PEX19, PEX26, PEX6, PEX7, PFKM, PHYH, PIPOX, PNPLA8, PRDX5, PXMP2, RBP1, RETSAT, RXRA, RXRG, SCP2, SERPINA6, SLC23A1, SLC23A2, SLC27A2, SLC27A5, SLC29A1, SLC35B2, SLC67A1, SLCO1A2, SOAT2, SOD1, SULT1B1, SULT2B1, TFCP2L1, TTR
